Paper: PMC8887898
Gene lists read by software from the paper's tables and supplementary files (Rummagene). Names were converted to human gene symbols, whatever the organism studied; row order is not kept.

Column: elife-66034-fig7-data1.txt--Unnamed_0
Caption: genes (Figure 7C). Among these differentially expressed genes (DEGs), we found that 102 genes (**Figure 7—source data 1**)  Intersection between tumor DEGs and PgCR-genes
Genes (98): LRRC38 SPARCL1 CLPSL1 CHRNG LHFPL5 CXCL9 DAPL1 ABCB5 CLPS FMN1 KLHL1 CPS1 CXCL5 DMRT2 PODXL LRRC19 PGR ART3 SCG5 SLCO3A1 GLIPR1L1 ARL4D ADAMTS8 ETV7 STMND1 ATP6V1B1 GCM2 DTHD1 CXCL3 SCIN GRIA2 DTNA UNC80 IL33R NPAS3 ALPP AFP NTNG1 AFM CCDC178 SYCP2L CDH18 ACTBL2 CXCL8 RASSF6 SEMA3D HMGA2 MAK ELOVL2 SSC4D DCDC1 ECEL1 RNF113B CD109 CCDC146 NHLRC1 BNIP5 CLPSL2 CLVS2 EPHA3 TMEM232 MEOX1 AQP4 UPK3B FGD2 ARL4C ALDH1A1 OTOP1 CDH10 STX18 SOST AK5 NOL4 CYP1A2 LMAN1L ELAVL2 FAM47E MPP3 CXCL10 ALPG CXCL2 ACADL MYOC PI16 ADD2 CPM IBSP BMP4 FIGLA DNAJC10 CD207 MSX1 CXCL11 PPBP DUSP26 PRSS56 GPR18 CLEC4F

Column: elife-66034-fig5-data2.csv--gene
Caption: was abolished by PAX2 knock down, while TIPARP regulation was practically unaffected (Figure 5I, **Figure 5—source data 2**)  Gene expression measured by qPCR in PAX2-knocked down Ishikawa cells
Genes (5): TIPARP ESR1 ALPP TGFA PGR
